Gene lists read by software from the paper's tables and supplementary files (Rummagene). Names were converted to human gene symbols, whatever the organism studied; row order is not kept.

Genes (5): GAPDH, CXCR2, TFRC, CXCL2, PTGS2
Column: Table1.pdf-0-Gene

Paper: PMC11922731
